Paper: PMC2259414
Source: Rummagene, which extracts columns of genes from supplementary tables. Genes are given as human symbols even where the study used another organism, and not in the table's order.

Column: 1471-2105-9-S1-S13.nxml--Fold_type
Caption: packed either side by a layer of α-helix giving a three-layered α/β/α architecture (Figure **1**)  Example decoy fold distribution for 3chy. Number of fold-types, strand and helix order in the fold (HI() denotes the helix order in layer I, SII() the strand order in layer II and HIII() the helix order in layer III), Number of models, Number of clusters and scores of the best model in each fold-type is detailed in this table. In the second column '-' denotes the change in the direction of the secondary structure element when compared to the native. F1 and F7 are correct folds and are in bold typeNative structureF1F2F3F4F5F6F7F8
Genes (6): F3 F2 F5 F8 F7 ATP5PF
